Gene lists read by software from the paper's tables and supplementary files (Rummagene). Names were converted to human gene symbols, whatever the organism studied; row order is not kept.

Genes (102): ATF2, ATF3, BACH2, BATF, BCL11A, BCL3, BCL6, BHLHE40, BRCA1, BRD3, BRD4, CBFB, CDK7, CDK9, CEBPA, CEBPB, CREB1, CREBBP, CTBP2, CTCF, E2F1, E2F4, EBF1, EGR1, ELF1, EP300, ERG, ERMAP, ETS1, FLI1, FOS, FOXM1, GABPA, GATA2, GATA3, HDAC1, HDAC2, IRF1, IRF4, JUND, KLF1, KLF3, LMO2, LYL1, MAFK, MAX, MAZ, MED1, MEF2A, MEF2C, MTA3, MYB, MYC, MYH11, NFE2, NFE2L2, NFIC, NFYB, NRF1, PAX5, PBX3, PML, POLR2A, POU2F1, POU2F2, PPARG, RAD21, RARA, RCOR1, RELA, REST, RUNX1, RUNX1T1, RUNX3, RXRA, RXRG, SMC3, SP1, SPI1, SPIB, SRF, STAG1, STAT1, STAT3, STAT5A, STAT5B, TAF1, TAL1, TBP, TBX21, TCF12, TCF3, TFAP4, TP53, USF1, USF2, VDR, YY1, ZBTB33, ZEB1, ZNF143, ZNF384
Column: 41598_2024_54555_MOESM6_ESM.xls-Supplementary_Table_5_network-TF

Paper: PMC10869843
